Paper: PMC4241506
Gene lists read by software from the paper's tables and supplementary files (Rummagene). Names were converted to human gene symbols, whatever the organism studied; row order is not kept.

Column: ncomms6383-s6.xlsx-Sheet3-Supplementary_dataset_5_Genes_upregulated_in_VCaP_NEAT1_cells_log2_fold_change_2
Caption: Supplementary Dataset 5 Genes upregulated in VCaP NEAT1 cells (log2 fold change > 2) compared to VCaP vector control cells RNA sequencing of vector control and VCaP NEAT1 cells was performed and the RPKM values were computed. The table shows the genes that are upregulated in VCaP NEAT1 cells (log2 fold change > 2)
Genes (839): SEZ6, PRUNE2, SLC43A1, SLC8A2, NPY, VSTM2L, MDK, MGST2, STEAP4, GSTT2, SRGAP3, ZNF613, CLEC3B, TEX29, SAMD11, ILDR1, PKP1, H2BC9, EMILIN3, FOXP1, TRIB2, LCN12, SLC60A1, NINL, PLA2G6, C1QTNF12, GJB2, MCCC2, ZNF493, SAP25, KREMEN2, ZNF785, ADGRB1, NUPR2, ADIRF, TAS2R19, HOXA13, ZNF350, ACE, TDRD1, PTPRN, HERC3, TMEM38A, SLC7A2, KDF1, NPDC1, MAGED2, SYN1, REEP1, PRR15L, LRRC9, NLRP2, TMEM45B, IL7, BDH1, ACAP3, SOX9, B4GALNT4, LRRC75B, S100Z, MICAL1, PKIA, HEMK1, GJB1, LGI1, GALNT3, ADRB1, BIK, SCN3B, SLC25A34, EIF4EBP3, HUNK, RDH16, LMAN1L, NFASC, CHKA, FERMT3, VGF, SSBP3, B3GAT1, FNIP2, SESN3, TNFRSF14, MYC, CHRNB2, SCAMP5, RSPH1, CCNG2, HTRA3, DLX2, ZNF300, SLC35E2B, INSYN1, KLHDC9, CBX2, FGFRL1, SI, MAOA, ICA1L, ZNF614, GCNA, TFF3, GPR143, VWA1, UNC5A, ELL2, ACSL5, ENOX1, PDE9A, MLPH, ARHGEF7, ADRA2A, FOXH1, CACNA1B, PRRG2, KLK14, EPB41L4B, KIF1A, PCSK1N, GALNT7, DYRK1B, ADARB1, NRCAM, SMCO4, RAB39A, CAMKV, COL11A2, CAPRIN2, ANKLE1, SYNE4, SYP, SESN1, MYRIP, PDE2A, TSHZ1, TAS2R31, EPCAM, SLC10A5, CHGB, DLG3, GAL3ST2, FOLH1, DNAJC12, CHRM1, MPC1, CFAP69, FUT1, MARK2, UNC13D, NAPA, KIF12, EPHA8, KISS1R, OBSL1, NPPC, ACTL6B, RINL, ZNF844, ACRBP, HEXD, ANO7, HOXC6, LOC728743, MME, AADAT, GGT1, RFPL2, DLGAP3, AQP12B, ABAT, ZNF132, ANKRD65, SLC16A14, HS3ST1, SLC26A1, SLC2A12, SNED1, SYK, MESP1, GADD45G, SLC16A8, FRMD4B, TMEM176B, RASL10A, PRPH, BEX4, ENC1, CPLX1, SELENOP, ADAMTSL3, SDC2, NEFL, ACSL1, EBF4, KCNH6, PTPRCAP, TMEM63C, ALOX5, TMEM191B, PPP3CA, DIRAS2, MAML3, BICDL2, ING4, PCDHB4, PIK3IP1, ARHGEF38, PPFIBP2, CCDC74A, NAXD, TXNIP, TCEA3, PRIMA1, CA12, PACSIN1, TMT1A, CHRNA2, TSPAN8, NSG1, WDR93, XDH, NEURL1, CREB3L4, MGAT3, PPFIA3, DMGDH, MNX1, CRYL1, FAM117B, EFNB3, ZNF501, CPNE4, ESRP1, SAMD10, SLC52A3, DISP3, KLF15, RAI2, C12orf56, TRAPPC6A, BGN, TTR, FEV, BTNL9, CAMKK1, DCDC2, APLN, L1CAM, GHR, BAIAP2L2, SUSD4, EFCAB12, NTM, GFI1, SYTL2, GREB1, SRMS, TMEM25, TDRD6, TMEM240, COL28A1, C1orf162, INSM1, RTN1, SLC4A4, CAPS, NEU4, LYPD6B, ACSM3, RTN2, ARFGEF3, SLC4A3, OGDHL, ATP1A3, SCX, KCNH2, GLB1L2, TNFRSF18, TMSB15A, SEMA3B, ZNF135, ST6GALNAC1, FES, ARHGEF37, DLX1, CENPV, POU5F1, TOP6BL, ASZ1, KRTCAP3, NPPA, LCP1, UNC79, SLIT1, ANKK1, KLHL3, PLCB4, TBC1D3, LAD1, TESK2, SIM2, CYP4F8, DHRS7, EML6, PCDHB10, REPS2, SLC44A5, COLEC12, TBC1D3B, MAMDC4, ZNF649, SIGIRR, IGSF9B, ARID5B, DUSP2, WDR97, LAG3, CDK5R2, CAMK2N1, COL5A2, RHBDL1, SLC6A8, AR, ONECUT2, BCAM, MCF2L, YPEL1, LEF1, BMF, MANSC1, TRPM8, RAB36, CCDC154, ARHGAP6, AP1M2, CAMK2B, ATP2C2, VILL, SOX4, ALDOC, POU5F1B, GRIP2, EPHB6, CRTC1, PMEPA1, HS6ST2, C9orf152, NRARP, HSH2D, C16orf86, AOX1, SNCB, PRRT4, PLA2G4C, PDZRN3, NPNT, TMEM178B, NME5, FAAH, RETREG1, CYFIP2, CDC50B, DEPTOR, GPR160, FGF13, TSNARE1, HNF4G, F12, LRRC75A, NRN1L, GAMT, F5, LXN, DNAJA4, UAP1L1, TMC4, MAN1C1, ENG, CARS2, RASIP1, TMEM145, ING1, RAP1GAP, IRX3, KIAA1217, NUDT11, NKPD1, HGD, TMEM59L, TMEM150C, PHYHIPL, SIRAL2, CARMIL3, AVIL, CCDC28B, SLC22A3, ZNF682, HGFAC, RERG, SLC16A10, EFNA2, KCNK3, BSPRY, HEBP2, VIPR1, CD82, TMEM151A, SPINT1, BLNK, ALB, CAB39L, SLC38A11, PDZD4, GPRIN2, COL9A2, NWD1, HOXC4, DPP7, HOMER2, CEND1, BMP7, CRY2, TMED6, KALRN, PBLD, GRIN1, SEMA6A, GASK1B, DDC, LRRC26, THRB, TMEM125, UTS2, L3MBTL3, TTC6, DOP1B, JAKMIP1, NAIP, CWH43, NUPR1, BICDL1, CYP39A1, KLK2, PCDHB8, SAMD13, SMPD3, TRPM4, RWDD2A, AK5, FBP1, SLC37A1, CNIH2, GPSM1, PCDHB15, HSD17B8, PSD, YPEL3, SH3PXD2A, DPP4, RIC3, GPR35, FOXA1, SPACDR, SAPCD2, FKBP10, GUCY1B1, HPX, FAM174B, RELL2, SPINK5, CACNA1H, FBXL16, AIF1L, MYO15B, FLRT1, MT1F, MARCKS, ELAPOR1, RAB25, CDKN1C, GOLGA7B, TRIM36, MGP, TLCD3B, STAP2, PLAAT4, MAPK8IP2, GDAP1L1, OVOL1, ADAMTS1, HMGCS2, TUB, TMEFF2, SLC15A2, LINGO3, CARD14, GNMT, ENTPD2, SLC7A10, SOD3, CARTPT, NPIPB15, SPTBN2, ARRDC4, LGALS4, VWA5B2, NALF2, UNC80, VTN, DUSP8, MAP2, CEMP1, NOXA1, MSX1, RAB24, SLC9A3, IL17RC, MARCKSL1, DCLK2, CCDC125, SLC27A3, SH3GL3, EMX1, PYGM, SYT5, MIMS2, GYG2, GDAP1, SBK1, MAPK8IP1, DNAH5, CRYBA2, TBX1, ZKSCAN7, ZNF385B, FAAH2, C6orf163, AMDHD2, ADCY2, ZNF660, PROM2, ZNF615, CLDN7, RGL2, PDE8B, MASP2, RBM47, PDIA2, CUX2, NSG2, COL26A1, SMPDL3A, EYA2, TM7SF2, HSD17B6, OVGP1, KIF5A, DNAJC4, IRX5, ALOX15, DNAH2, CEACAM19, TMEM121B, PPFIA2, FBXL15, COBLL1, RAPGEFL1, FRY, CBR4, CALD1, NKX3-1, RTKN2, GPRC5D, KLK15, VCF2, SLC25A18, GPCPD1, OSBPL5, CDC42EP5, SYTL1, SH3RF1, CCNP, RAMP1, PELI2, PPM1K, MARCHF9, LNX1, DPYSL4, SHROOM2, RAB20, FZD8, PRAC2, AGFG2, SRRM3, WNT8B, VPS51, NXPH4, ABCG1, TP53INP1, EPPK1, IFITM3, LGALS3BP, MCTP2, LARGE2, SYT7, BSN, ACSS1, KIF5C, PLPP1, PLEKHH1, SPDEF, PLA2G7, ERG, GNG2, NOP53, TARP, LKAAEAR1, MTCL3, FGFR3, CROCC, TMEM61, TC2N, AP3B2, AMT, KLK4, ZNF69, SMTNL2, SPTBN4, STEAP2, PCDHB3, ELN, SFTPA2, OGT, ARHGDIG, MYBPC1, ZNF853, WNT2, IRF7, IDH2, PLXNB3, CKMT1B, UCN2, CDH1, SLC40A1, TMEM74B, NKX2-2, RGS11, EFNB2, PHF21B, C1QTNF1, PRRT2, NEURL3, LRP3, UPF3A, CDK19, DTX1, SHC2, CRMP1, H4C5, PTK2B, ARVCF, N4BP2L1, DPY19L2, RUNDC3A, SERPINF2, NDRG1, RAB17, ACTL10, PNPLA7, PIDD1, FHDC1, EPHX2, CACNA1D, ARAP3, MYT1, STYK1, ANKRD13B, CCDC152, HCLS1, ZNF439, CTSO, RHPN1, TUBA8, TP73, NEFH, PRSS3, MATK, STX19, AJM1, BMPR1B, ANK3, RTL8B, SLC44A4, CDO1, PRAC1, PLXNB1, ECHDC2, ATG9B, GRPR, LRRC4, NPY4R, CHD5, KCNQ1, ITM2A, KCNK12, CPLX3, KIFC2, HAGHL, BEND4, TMEM198, TOX3, ATAD3C, CYP2W1, TLL2, CCDC78, CFAP70, CRELD1, CEL, ST14, JAG1, HSD11B2, RASL10B, IGFBP2, FBXO32, CHDH, NAALAD2, RIPPLY3, NMNAT2, MAL2, RIPK4, BCL11A, HID1, COL9A3, PER2, MMP28, IRF6, ZNF610, TUBA3D, EFEMP2, PAX8, MAP2K6, LOXL1, TMEM229B, KCNT1, PCBP3, SPTSSB, MAST1, ACP4, ZNF577, CCDC110, EPHB3, EPN3, MYO6, NR4A1, SLC25A29, TXNDC16, CYSRT1, KCNQ2, OAS1, STMN3, MACROD1, CRACR2B, PCDHB11, TSPAN1, MTARC1, CDC42BPG, CCDC183, TLX1, SCIN, ZNF428, SIX2, HDAC5, LMTK1, C2CD4C, PLCH2, CATSPER2, ZNF415, TTC12, MAP6, KHDRBS3, SEMA4A, VWA2, PLPP5, ENDOD1, IL17D, SACK1F, GRHL2, SRPK3, PCDH1, KCNN2, IGSF9, CLIP3, FZD4, EPS8L1, ACP3, STEAP1, ARHGAP4, RPL13A, EPHA1, GNA14, SLC25A27, DEGS2, LPL, NFIX, RASSF6, FIMP1, OVOL2, CXCR6, C6orf132, DEF6, NRXN2, TBX3, SNAP91, GATA2, SYNGAP1, C1orf116, PTPRU, TMEM238, TBKBP1, RAB3A, PASK, ZNF432, MAP7D2, TRPV6, CORO2A, DNALI1, SLC29A2, MEGF6, PCDHB12, GSC, KPTN, EHF, ACADL, INA, PGBD5, SYCP2, SERP2, CDS1, PLXNA3

Column: ncomms6383-s4.xlsx-RNA_Seq-Supplementary_dataset_3_Genes_upregulated_in_VCaP_ERα_cells_log2_fold_change_2_compared_to_VCaP_controll_cells
Caption: Supplementary Dataset 3 Genes upregulated in VCaP ERa cells (log2 fold change > 2) compared to VCaP control cells RNA sequencing of VCaP and VCaP ERa cells was performed and the RPKM values were computed. The expression data was used to identify variation in gene expression between the control and ERa expressing cells. Pairwise comparison between VCaP and VCaP ERa cells revealed 588 genes to be upregulated in VCaP ERa cells (log2 fold change > 2)
Genes (353): ZBTB16, NMU, KCNH6, STX19, FERMT3, TMSB15A, CSRP2, CDC42EP2, ZNF613, SOCS2, CHORDC1, MBOAT2, FKBP1B, NFIX, THYN1, HSP90B1, TTC3, KCTD3, SDHD, IDI1, PEG10, SGCE, NECTIN3, RANGRF, HSD17B12, ZNF439, HOXB13, UTY, STARD3NL, ZNF649, KLK3, TAF9, PDLIM3, CHPT1, LBR, VSTM2L, HSPA13, CKB, SNX25, YOD1, SNAP91, ITM2A, C9orf72, STEAP4, F2RL1, CAMK1, ADRB1, CEP57, UNC13A, PDE9A, GJB1, CTSW, ZNF135, SIM2, SEC11C, HOXA13, GAL, ACAD8, CABP4, USP16, TTC12, GNAI1, CFAP69, ACP3, SCGN, GPR160, UBE2J1, MTMR2, NFIB, PHF21B, TMEM98, MSMO1, ADGRG2, NSG2, CNN3, UCHL1, ENDOD1, ZNF462, TMCC3, TVP23B, KCNN2, GDAP1, SORBS2, KCNK7, DBI, C1orf116, NLRP2, ANXA1, INA, TMPRSS2, GNMT, CYB5A, UGT2B4, PTPRM, IMPA1, KCNK4, ATP8A1, NEFL, LGALSL, TAF1D, RPL22, MT1E, ZNF22, CUL5, DSEL, FAM76B, RAB3B, DPYSL3, IDH1, CHGA, ZNF614, GLYATL1, HIPK2, RAB4A, ACSL5, ANKH, CST1, ZNF385B, RTN3, CLDN12, ACSL1, ATP2C1, DNASE2B, TSPAN8, NETO1, TDRD1, CARS2, PWWP3B, PRAC1, LIPG, SLC22A3, IQGAP2, SLC44A4, PDE8B, CHRNA2, ALDH1A3, SPTBN2, MPC2, HMGCS2, RNASE4, PDCD4, KCNH8, MESP1, ING1, KLK4, HPN, PSAT1, ZFP82, RGS2, ZNF350, FSTL1, MTARC1, ZIK1, TMEM33, SLC38A11, ODC1, SLC26A2, GPX1, INSIG1, RFPL2, FADS2, BKGD, RPS4Y1, ZFP37, ZNF577, SNURF, CREB3L4, CENPV, ATL1, MAOA, C9orf152, PLA2G7, USP9Y, MME, RTN1, CATSPERZ, NIPSNAP2, MAP9, PTS, NACA2, DHRS7, STEAP2, MMP28, TMT1A, BMPR1B, PLP1, CHGB, CHRNB2, AMACR, TMC5, HOXA9, PARVB, CYP7B1, H4C3, GCFC2, GUCY1A1, ELL2, NUDT11, GABRB3, ZFY, B3GNT5, NEFH, AMD1, HGD, DEGS1, SLC25A33, AR, ACACA, CACNA2D1, HSD17B11, PRKAR2B, SMOC2, TFCP2, PRAC2, MLN, RNF145, CLGN, NAALAD2, ANKRD37, PM20D2, SCG3, RCN1, CDKN1C, CIB2, C1RL, CDK5R1, SMS, CRISP3, F3, TAS2R19, LEF1, NWD1, HOXC6, GPX7, ASRGL1, LDHB, LCP1, APIP, TESC, DLL3, TUB, SLC35F2, NCAPD3, GRPR, TTR, KCNQ2, RAB8B, FAM13C, AKAP7, RASGRP2, KLF15, SPOCK1, ERG, LIFR, ARG2, SLC45A3, STEAP1, GPRIN2, CKS1B, TSPO, ORM2, MCTP2, HPGD, ID4, ALDH1A1, ZBTB10, B3GAT1, SCGB2A1, TCEAL8, CPLX2, SUZ12, KDM5D, CLDN8, CAB39L, TNFRSF14, SMPDL3A, AGR2, HMGCS1, ACAT1, RHOU, KCNG3, SKIC3, TXNDC16, TMEFF2, LRRC40, ME2, RWDD4, TBX3, PRDX4, FLRT1, ROCK1, EHF, INSL6, PIK3AP1, CXADR, TTC6, SPOCK3, ECI2, PLAAT4, PLPP5, HLA-DMB, ZFHX4, KLK2, G3BP2, RAB20, TUBA3D, APBB1, CDCP1, STYK1, NUPR1, TMEM121B, MERTK, ACAT2, CNTN3, SLC30A4, COX20, NDN, TARP, PPP1CB, DSC3, FCGRT, IRS2, CDO1, ARHGAP6, REXO2, SLC16A1, MAGEH1, COPRS, CDC42EP3, ZNF615, UAP1, NPY, CFAP97, MAP7D2, DSC2, TM9SF3, SELENOP, ACADM, SDHAF3, SLC39A10, ACSM3, BEX1, AGR3, NPR3, KLHL23, GNL3, ZNF518B, EIF1AY, RIC3, GRK3, CYP2U1, ME3, PIGP
